Paper: PMC9292413 (part 2 of 2)
Source: Rummagene, which extracts columns of genes from supplementary tables. Genes are given as human symbols even where the study used another organism, and not in the table's order.

Column: FSB2-35-0-s001.xlsx-DatasetEV5_RanBPM-diGLY-g_coversion; FSB2-35-0-s001.xlsx-UbvsProteome-g_coversion
Caption: ubiquitin sites, with 5232 used for downstream analysis after filtering (Figure S2, Supplemental File **S3**)  Data S3  Click here for additional data file
Genes (2023): AAAS, AACS, AARS1, AARSD1, AATF, ABCB6, ABCC1, ABCC3, ABCC4, ABCD1, ABCD3, ABCE1, ABCF2, ABHD2, ACACA, ACACB, ACKR3, ACLY, ACO1, ACOX3, ACP2, ACSL3, ACSL4, ACSL5, ACTB, ACTBL2, ACTC1, ACTG1, ACTG2, ACTL6A, ACTN4, ACTR1A, ACTR2, ACTR3, ACY1, ADAM15, ADAM9, ADCY7, ADCY9, ADGRE5, ADH5, ADI1, ADRM1, ADSL, ADSS2, AFG2A, AFG2B, AHCTF1, AHCY, AHI1, AHNAK, AHR, AIMP2, AK2, AKIP1, AKR1B1, AKR1B15, AKR1C2, AKR1C3, ALAS1, ALDH1A3, ALDH3A1, ALDH3A2, ALDH3B1, ALDOA, ALG1, ALG3, ALG8, ALMS1, AMBRA1, AMIGO2, AMMECR1L, AMOTL2, ANAPC1, ANAPC2, ANAPC5, ANAPC7, ANGEL2, ANKFY1, ANKH, ANKRD17, ANKRD39, ANKRD52, ANO10, ANP32E, ANTXR1, ANTXR2, ANXA1, ANXA2, ANXA3, ANXA5, ANXA6, AOX1, AP1S1, AP2B1, AP2M1, AP2S1, AP3S1, AP4B1, AP4M1, AP5B1, AP5Z1, APEH, APLP2, APOL2, APP, APRT, AQR, AR, ARAP3, ARF3, ARF4, ARFGAP1, ARHGAP1, ARHGAP23, ARHGDIA, ARHGEF40, ARIH1, ARL14EP, ARL15, ARL6IP1, ARL8A, ARL8B, ARMC6, ARMC9, ARMCX5, ARPC1B, ARPC2, ARPC3, ARPC4, ARPC5, ARPC5L, ARPIN, ASCC1, ASCC3, ASF1B, ASL, ASNS, ASPM, ASXL1, ASXL2, ATAD1, ATAD2, ATF4, ATG101, ATG9A, ATIC, ATL2, ATP13A1, ATP13A3, ATP1A1, ATP1B1, ATP1B3, ATP2A2, ATP2B1, ATP2C1, ATP5F1A, ATP5F1B, ATP5PB, ATP6AP1, ATP6AP2, ATP6V0D1, ATP6V1A, ATP6V1E1, ATP6V1F, ATP6V1H, ATR, ATRX, ATXN10, ATXN3, AUP1, AURKA, AURKB, AXL, B4GALT1, B4GAT1, BABAM2, BAG2, BAIAP2L1, BASP1, BBS2, BBS4, BCAP31, BCAT1, BCAT2, BCCIP, BCOR, BCS1L, BEGAIN, BET1, BFAR, BGN, BHLHE40, BIRC2, BIRC5, BIRC6, BLMH, BLZF1, BMPR1A, BNC2, BRAP, BRAT1, BRCC3, BRF2, BRIP1, BRMS1, BSG, BST2, BTBD1, BTBD3, BUB3, BYSL, BZW1, C11orf58, C1GALT1C1, C5orf15, C5orf22, CA12, CACYBP, CAD, CALM3, CALR, CALU, CAPN1, CAPN15, CAPN2, CAPN7, CAPZA2, CAPZB, CARD6, CARM1, CASP6, CASP8, CAV1, CAVIN1, CAVIN3, CBR1, CBS, CC2D2A, CCDC14, CCDC50, CCDC60, CCDC7, CCDC88A, CCDC90B, CCNB1, CCNB2, CCND1, CCNH, CCPG1, CCT2, CCT3, CCT4, CCT5, CCT6A, CCT7, CCT8, CCZ1, CD151, CD320, CD44, CD46, CD59, CD63, CD9, CDA, CDC16, CDC20, CDC23, CDC25B, CDC25C, CDC27, CDC34, CDC42BPB, CDC45, CDC50A, CDC6, CDC73, CDCA7L, CDH2, CDIP1, CDK1, CDK11B, CDK2, CDK5, CDK5RAP1, CDK5RAP2, CDK5RAP3, CDK6, CDK7, CDK9, CDKN1A, CENPF, CENPN, CEP131, CEP164, CEP295, CEP55, CERCAM, CERS2, CFL1, CHCHD3, CHD8, CHIC1, CHID1, CHMP1A, CHRNA5, CHTF18, CIB1, CIP2A, CKB, CKS2, CLCC1, CLDN1, CLINT1, CLK3, CLPTM1, CLPTM1L, CLTC, CMIP, CMKLR2, CNDP2, CNNM3, CNOT1, CNOT10, CNOT7, CNOT8, CNP, CNTNAP1, CNTROB, COG2, COG4, COG8, COIL, COL5A1, COL6A3, COMMD3, COMMD4, COMT, COPA, COPB1, COPE, COPS2, COPS3, COPS5, COPS6, COPS7A, COPZ1, COX6B1, COXFA4, CPLANE1, CPNE1, CPNE8, CPS1, CPSF1, CPSF2, CPSF3, CPT1A, CREB3, CRIM1, CROCC, CRTAP, CRY1, CSDE1, CSNK1A1, CSNK1G3, CSRP1, CSTPP1, CTDP1, CTNNA1, CTNNA2, CTNNA3, CTNNB1, CTNND1, CTPS1, CTSL, CTXN1, CUL4A, CUL5, CXCR4, CYB561, CYBA, CYC1, CYFIP1, CYP1B1, CYP51A1, CYRIB, DAD1, DALRD3, DAPK3, DAXX, DAZAP2, DCAF10, DCAF13, DCAF7, DCAKD, DCTN1, DCTN3, DCTN4, DCTN5, DCTN6, DCTPP1, DCUN1D1, DCUN1D5, DDB1, DDB2, DDI2, DDIT4, DDOST, DDX1, DDX11, DDX20, DDX39A, DDX3X, DDX49, DDX5, DDX6, DEGS1, DENND3, DESI1, DHCR24, DHCR7, DHDDS, DHFR, DHPS, DHX15, DHX32, DHX33, DHX36, DHX40, DHX9, DIO2, DIP2B, DKC1, DMRTA1, DNA2, DNAAF5, DNAJA1, DNAJB2, DNAJB4, DNAJB6, DNAJC11, DNAJC13, DNAJC5, DNM2, DNMT1, DNTTIP1, DNTTIP2, DOCK11, DOCK5, DPH1, DPH2, DPH6, DPM1, DPP3, DPP7, DPP8, DPP9, DPYD, DROSHA, DSEL, DSN1, DSP, DSTN, DTL, DTX3L, DUS2, DUS3L, DUSP1, DUSP14, DUSP2, DVL2, DYNC1H1, DYNLL1, ECD, ECPAS, ECT2, EEA1, EED, EEF1A1, EEF1G, EEF2, EFEMP1, EFTUD2, EGFR, EHD2, EHD4, EIF1, EIF2AK1, EIF2B3, EIF2B4, EIF2S1, EIF2S3, EIF3A, EIF3B, EIF3C, EIF3D, EIF3E, EIF3F, EIF3H, EIF3I, EIF3K, EIF3L, EIF3M, EIF4A1, EIF4A3, EIF4G2, EIF5A, EIF5B, ELAC2, ELAVL1, ELF2, ELK3, ELOC, ELOVL1, ELP1, ELP2, ELP6, EMB, EMC3, EMC4, EMC7, EMC8, EMD, EML3, EMSY, ENC1, ENDOG, ENO1, ENO3, ENTR1, EPG5, EPHA2, EPHA7, EPHX1, EPN1, EPN2, EPPK1, EPS15, EPS15L1, ERBIN, ERCC2, ERF, ERGIC1, ERGIC2, ERGIC3, ERMP1, ERP29, ESD, ESPL1, ESYT1, ETFA, ETS1, ETS2, EVA1A, EXOC4, EXOC6, EXOC8, EXOSC10, EXOSC2, EXOSC3, EXT2, EYA4, EZR, F11, F3, FADS1, FADS3, FAM234A, FAM50A, FANCA, FANCD2, FANCG, FANCI, FAR1, FARSA, FAS, FASN, FASTKD4, FBL, FBN1, FBN2, FBRS, FBXL18, FBXL3, FBXL4, FBXL5, FBXL6, FBXO3, FBXO32, FBXO7, FBXW5, FBXW9, FDFT1, FDPS, FEN1, FERMT2, FIBP, FLII, FLNA, FLOT1, FLVCR1, FNDC3B, FNTB, FOCAD, FOLR1, FOXC2, FPGS, FRAS1, FRMD8, FSCN1, FTSJ1, FUBP3, FUNDC1, FZD2, G6PD, GADD45A, GALE, GALK2, GALNT2, GALNT7, GANAB, GAPDH, GAPVD1, GART, GBE1, GBF1, GCLM, GCN1, GDAP2, GDI1, GDI2, GEMIN4, GEMIN5, GFPT2, GFUS, GGCX, GHITM, GINM1, GJA1, GLA, GLE1, GLIPR1, GLUL, GLYR1, GMDS, GMPPA, GNA11, GNAI2, GNAS, GNB1, GNB1L, GNB2, GNB4, GNB5, GNE, GNG11, GNG12, GNL3L, GNPAT, GNPDA1, GOLGA7, GOPC, GPAA1, GPI, GPR107, GPRASP3, GPRC5A, GPSM2, GPX8, GRB10, GRHPR, GRIPAP1, GRSF1, GSR, GSS, GSTM1, GSTM3, GSTP1, GTF2H2C, GTF2H3, GTF2I, GTF2IRD1, GTF3C1, GTF3C3, GTF3C4, GTF3C5, GTPBP10, GTPBP4, GUCD1, GYS1, H1-2, H1-4, H2AC14, H2AC6, H2BC14, H2BC21, H3C15, H4C1, HADHA, HARS1, HAT1, HAUS4, HAUS5, HAUS6, HAUS7, HAX1, HBP1, HBS1L, HDAC1, HDAC2, HDAC6, HDAC8, HEATR1, HECTD1, HECTD3, HEG1, HELLS, HERC3, HERC4, HGS, HIF1A, HIKESHI, HINT1, HIPK1, HJURP, HK2, HLA-A, HLA-B, HLA-C, HLA-E, HM13, HMCES, HMGB1, HMGCR, HMGCS1, HMOX1, HNRNPA0, HNRNPA1, HNRNPA2B1, HNRNPC, HNRNPF, HNRNPH1, HNRNPH2, HNRNPH3, HNRNPK, HNRNPM, HNRNPU, HOXC10, HPCA, HPF1, HPRT1, HPS3, HPS6, HROB, HSP90AA1, HSP90AB1, HSP90B1, HSPA1B, HSPA4, HSPA4L, HSPA5, HSPA6, HSPA8, HSPB1, HSPD1, HTATIP2, HTRA2, HTT, HUWE1, HYI, IARS2, ID3, IDI1, IER2, IER3IP1, IFFO2, IFITM1, IFRD1, IFT25, IFT56, IFT70A, IGF1R, IGF2BP3, IGFBP7, IKBIP, IL32, IL7R, ILF2, ILF3, ILK, IMP3, IMPDH1, IMPDH2, INF2, INTS1, INTS13, INTS7, INTS9, IPO11, IPO4, IPO5, IPO7, IPO8, IQGAP3, IRAK1, IREB2, ITCH, ITGA11, ITGA5, ITGA6, ITGAL, ITGAV, ITGB1, ITGB8, ITM2B, ITM2C, ITPRID2, ITPRIP, JAG1, JKAMP, JMJD4, JMJD6, JOSD1, JRK, JUP, KANK2, KAT5, KBTBD4, KCNJ12, KCNK1, KCNN4, KCTD3, KCTD9, KDM1A, KDM2A, KDM5A, KDM5B, KEAP1, KIAA1217, KIAA1586, KIF11, KIF14, KIF20A, KIF23, KIF24, KLHL11, KLHL13, KLHL21, KLHL25, KLHL26, KLHL9, KMT5A, KNL1, KNTC1, KPNA1, KPNA2, KPNA6, KRT18, KYNU, L1CAM, L3HYPDH, LAMB1, LAMB3, LAMC1, LAMTOR1, LANCL1, LAPTM4A, LARS1, LAS1L, LCLAT1, LCMT2, LDHA, LDHB, LGALS3BP, LLGL1, LMBRD2, LMF2, LMNA, LMNB1, LPCAT1, LPCAT2, LPGAT1, LPL, LRIF1, LRP8, LRR1, LRRC42, LRRC58, LSS, LTA4H, LTAP1, LTN1, LY6K, LYN, LYPLA2, LZTR1, MAD2L1, MAD2L1BP, MAEA, MAFK, MAGEA1, MAGEA6, MAGED1, MAGED2, MAGOH, MAP1B, MAP1S, MAP2K2, MAP2K3, MAP3K14, MAP3K6, MAPK14, MAPRE2, MARCHF6, MARCKS, MAT2A, MATCAP2, MATR3, MBOAT7, MCAM, MCL1, MCM2, MCM3, MCM3AP, MCM4, MCM5, MCM7, MCM8, MCMBP, MCRS1, MDH1, MDN1, ME1, MED10, MED12, MED14, MED16, MED17, MED21, MED23, MED24, MED27, MEF2D, MELK, MEMO1, MET, METAP1, METTL13, METTL2B, METTL3, METTL6, MFAP1, MFAP3, MFN2, MGRN1, MGST1, MICA, MICB, MINDY2, MISP, MKI67, MMS22L, MNS1, MOAP1, MOCOS, MORC3, MPDU1, MPRIP, MPST, MPZL1, MRE11, MRPS2, MRTO4, MSH2, MSH6, MSI2, MSMO1, MSN, MSTO1, MTAP, MTARC2, MTCH2, MTCL2, MTHFD1, MTHFS, MTMR14, MTMR6, MTMR8, MTO1, MTPAP, MTR, MTREX, MTX1, MXD4, MYBBP1A, MYC, MYG1, MYH15, MYH9, MYL11, MYL12B, MYL6, MYL9, MYO10, MYO19, MYO1B, MYO1C, MYO1E, MYO1F, MYOF, NAA10, NAA15, NAA25, NAA38, NAB1, NADK2, NAGLU, NAMPT, NANS, NAP1L1, NAP1L4, NAPRT, NARS1, NASP, NBEAL2, NBR1, NCAPD2, NCAPG, NCAPG2, NCLN, NCOA4, NCOR1, NCSTN, NDC1, NDC80, NDFIP1, NDFIP2, NDUFA11, NDUFA13, NDUFA6, NDUFA8, NDUFA9, NDUFB10, NDUFB8, NDUFC2, NDUFS3, NDUFS5, NECAB3, NEDD4, NEDD4L, NEDD8, NEGR1, NEIL3, NEK2, NEK6, NEK7, NELFB, NELFCD, NEU3, NF2, NFKB2, NFS1, NFYC, NGDN, NGEF, NHERF1, NIBAN2, NLE1, NLN, NME1, NME2, NNMT, NOAZFP, NOC2L, NOL11, NOL6, NOMO1, NOMO2, NONO, NOP56, NOP58, NOP9, NOTCH2, NOTCH3, NPC1, NPEPPS, NPHP4, NPLOC4, NPM1, NPR3, NPRL3, NPTN, NQO1, NR1D1, NR2F2, NR2F6, NR3C1, NRAS, NRDC, NRM, NSFL1C, NSMCE2, NSUN2, NSUN5, NSUN6, NT5DC2, NTMT1, NUBP2, NUDC, NUDCD2, NUDT1, NUDT21, NUDT5, NUF2, NUP107, NUP133, NUP155, NUP160, NUP188, NUP205, NUP210, NUP214, NUP37, NUP54, NUP85, NUP88, NUP93, ODR4, OFD1, OGA, OGFOD1, OGFR, OGG1, OGT, OLFM1, ORC3, ORC5, OSBPL11, OSER1, OSMR, OSTC, OSTM1, OTUB1, OTUD1, OTUD5, OTULINL, P3H4, P4HA2, P4HB, PAFAH1B1, PAICS, PAM, PANK4, PAPPA, PARPBP, PBK, PBRM1, PCBP1, PCDH12, PCID2, PCM1, PCMT1, PCNA, PCNX3, PCYT1A, PDCD2, PDCD6, PDCD6IP, PDE2A, PDE3A, PDE3B, PDE4D, PDE4DIP, PDE8B, PDHA1, PDIA6, PDLIM7, PDXK, PEDS1, PEG10, PELO, PEPD, PEX3, PEX6, PFAS, PFKFB3, PFKM, PFKP, PFN1, PGAM1, PGBD2, PGD, PGK1, PGM3, PHB1, PHGDH, PI4K2A, PI4KA, PIAS1, PIAS2, PIAS3, PIAS4, PIBF1, PICALM, PIEZO1, PIEZO2, PIGG, PIGK, PIGN, PIGO, PIGT, PIGU, PIK3C2A, PIP4K2A, PIP5K1A, PIP5K1C, PJA2, PKM, PKN3, PKP4, PLA2G4A, PLAA, PLAAT3, PLCL1, PLCXD1, PLD2, PLD3, PLEC, PLEK2, PLEKHA2, PLEKHG4, PLEKHH3, PLEKHM1, PLK1, PLK2, PLOD2, PLOD3, PLRG1, PLS3, PLSCR3, PLXDC2, PLXNB2, PM20D2, PMF1, PML, PMPCA, PMVK, PNMA1, PNP, PODXL, POFUT4, POLA2, POLD1, POLD2, POLR1A, POLR1B, POLR1C, POLR1E, POLR2A, POLR2B, POLR2C, POLR2G, POLR2H, POLR2J3, POLR2L, POLR3C, POMK, POMP, POMT1, PPAT, PPIA, PPID, PPIH, PPP1CA, PPP1CB, PPP1CC, PPP1R13L, PPP1R21, PPP1R7, PPP2CA, PPP2CB, PPP2R1A, PPP2R2A, PPP3CA, PPP3CB, PPP4C, PPP6C, PPP6R1, PPP6R3, PPT1, PRAME, PRC1, PRCP, PRDX1, PRDX6, PRIM2, PRKAA1, PRKAG1, PRKAR1A, PRKCA, PRKDC, PRMT1, PRMT2IP, PRMT5, PRPF6, PRPF8, PRPH2, PRPS2, PRR11, PRSS21, PSAP, PSAT1, PSMA1, PSMA2, PSMA4, PSMA5, PSMA6, PSMA7, PSMB1, PSMB2, PSMB3, PSMB4, PSMB5, PSMB6, PSMB7, PSMC1, PSMC2, PSMC3, PSMC4, PSMC5, PSMC6, PSMD1, PSMD11, PSMD12, PSMD14, PSMD2, PSMD3, PSMD4, PSMD5, PSMD6, PSMD7, PSMD8, PSMG1, PTBP1, PTBP3, PTDSS1, PTGES2, PTGES3, PTGR1, PTOV1, PTP4A2, PTPN23, PTPN3, PTPRF, PTPRK, PTPRS, PTS, PTTG1IP, PUF60, PUM1, PWWP3A, PXDN, PYGL, QARS1, QNG1, QPRT, QRICH1, QTRT1, RAB14, RAB1A, RAB1B, RAB23, RAB3GAP2, RAB5C, RAB7A, RABEPK, RABGEF1, RABGGTB, RACGAP1, RACK1, RAD18, RAD21, RAD23A, RAD23B, RAD51C, RAN, RANBP6, RANGAP1, RAP1B, RAP2B, RAP2C, RARS1, RBBP4, RBBP7, RBM14, RBM39, RBM4, RBMX, RCC2, RCL1, RCN2, RDH11, RECQL4, REXO2, RFC2, RFC3, RFC5, RFT1, RFWD3, RGP1, RGPD8, RHBDD2, RHEB, RHOA, RHOBTB3, RHOC, RHOT2, RICTOR, RIMKLB, RIN1, RIN2, RINT1, RIOK2, RIOK3, RIOX1, RIPK4, RMND5B, RNASEH2A, RNASEH2C, RNF126, RNF13, RNF145, RNF149, RNF167, RNF169, RNF185, RNF213, RNF216, RNF25, RNF31, RNF5, RNGTT, RNH1, RNPEP, RO60, RPA1, RPAP1, RPL10, RPL10A, RPL11, RPL13A, RPL14, RPL15, RPL17, RPL18, RPL18A, RPL19, RPL21, RPL23, RPL23A, RPL24, RPL26, RPL27, RPL27A, RPL28, RPL29, RPL3, RPL30, RPL31, RPL35, RPL35A, RPL37, RPL37A, RPL38, RPL4, RPL5, RPL6, RPL7, RPL7A, RPL8, RPL9, RPLP0, RPLP2, RPN1, RPN2, RPS10, RPS11, RPS12, RPS13, RPS15A, RPS16, RPS17, RPS18, RPS19, RPS2, RPS20, RPS21, RPS23, RPS24, RPS25, RPS27, RPS27A, RPS3, RPS3A, RPS4X, RPS5, RPS6, RPS6KA3, RPS7, RPS8, RPS9, RPSA, RPTOR, RPUSD1, RRM1, RRM2, RRP12, RSU1, RTCB, RTEL1, RTL8A, RTRAF, RTTN, RUMY2, RUNDC1, RUSF1, RUVBL2, S100A10, S100A11, S100A13, S100A6, S1PR3, SAAL1, SAC3D1, SACK1D, SACK1H, SAE1, SAMHD1, SAMM50, SARAF, SC5D, SCAMP1, SCAMP3, SCAMP4, SCARA3, SCARB1, SCD, SCN3A, SCRIB, SCRN2, SDC2, SDCBP, SDHA, SEC11A, SEC13, SEC14L1, SEC22B, SEC23A, SEC23B, SEC24C, SEC31A, SEC61A1, SEC62, SEC63, SELENOO, SENP3, SEPTIN2, SERBP1, SERINC1, SERINC3, SERPINB5, SERPINB6, SERPINH1, SET, SETX, SF3A3, SF3B1, SF3B5, SFPQ, SGCB, SGK1, SGTA, SH3GL1, SH3RF2, SHCBP1, SHMT1, SHMT2, SIK1, SIK2, SIK3, SKIC2, SKIC3, SKP2, SLC12A2, SLC12A4, SLC12A7, SLC15A4, SLC16A1, SLC16A3, SLC16A7, SLC18B1, SLC19A1, SLC1A5, SLC20A1, SLC22A5, SLC25A5, SLC26A11, SLC27A3, SLC27A4, SLC29A1, SLC2A1, SLC30A1, SLC33A1, SLC35F5, SLC38A1, SLC38A10, SLC38A12, SLC38A2, SLC38A5, SLC39A10, SLC39A14, SLC39A6, SLC3A2, SLC43A3, SLC46A1, SLC4A2, SLC4A7, SLC5A3, SLC5A6, SLC6A6, SLC6A8, SLC75A1, SLC7A1, SLC7A11, SLC7A2, SLC7A5, SLCO4A1, SLFN5, SLX9, SMARCB1, SMARCD1, SMARCD2, SMC1A, SMC2, SMC4, SMCR8, SMG7, SMG8, SMPD1, SMPD4, SMU1, SNAP23, SNAPC3, SND1, SNF8, SNRNP200, SNRNP40, SNRPB2, SNRPE, SNU13, SNW1, SNX14, SNX2, SNX3, SNX8, SNX9, SOAT1, SON, SORD, SPART, SPATS2L, SPCS1, SPCS2, SPCS3, SPECC1, SPG11, SPRTN, SPSB1, SPTAN1, SPTBN1, SPTBN2, SPTLC1, SQSTM1, SRD5A1, SREBF1, SREBF2, SRGAP2, SRM, SRP14, SRPRB, SSR2, SSR3, SSR4, SSX2IP, ST6GALNAC4, ST8SIA1, STAM, STAM2, STARD13, STARD3NL, STAT1, STAT2, STAT5B, STAT6, STAU2, STC2, STEAP3, STK25, STK38, STK38L, STT3A, STX12, STXBP3, STXBP4, SUB1, SUGP1, SUMO1, SUMO2, SUMO3, SUN1, SUN2, SUPT3H, SURF4, SUV39H1, SYNJ2, SYNM, SYS1, TAF4B, TAF6, TAF6L, TAF9B, TAGLN, TALDO1, TANK, TAP2, TARDBP, TARS1, TBC1D15, TBC1D19, TBC1D2, TBCD, TBK1, TBL3, TCAF1, TCEAL9, TCIRG1, TCP1, TDP2, TDRD9, TEDC1, TELO2, TENT2, TENT4A, TENT5A, TFIP11, TFPI, TFRC, TGFB1, TGFBI, TGFBR1, TGM2, THADA, THOC2, THOC3, THOC6, TIFA, TIMM50, TIMP1, TIPRL, TK1, TKT, TLE5, TM7SF3, TM9SF3, TMBIM6, TMCO1, TMED2, TMED3, TMED5, TMED7, TMED9, TMEM106B, TMEM127, TMEM132A, TMEM165, TMEM18, TMEM184C, TMEM209, TMEM230, TMEM248, TMEM259, TMEM39A, TMEM41B, TMEM43, TMEM45A, TMEM50A, TMEM59, TMEM87A, TMOD3, TMPO, TMSB4X, TMX1, TMX2, TNFAIP1, TNFRSF10D, TNFRSF12A, TNFRSF1A, TNKS2, TNS4, TOM1, TOM1L2, TOMM20, TOMM7, TOP2A, TOPORS, TOR3A, TOR4A, TP53, TPD52, TPGS2, TPM1, TPT1, TRABD, TRAF2, TRAF3, TRAF5, TRAPPC1, TRAPPC12, TRAPPC4, TRERF1, TRIM14, TRIM16, TRIM27, TRIM28, TRIM32, TRIM47, TRIM5, TRIO, TRIP10, TRIP13, TRIT1, TRMT1, TRMT112, TRNAU1AP, TROAP, TRPC4AP, TRRAP, TSC2, TSEN34, TSPAN6, TSPYL1, TSTD2, TTC9C, TTF2, TTI1, TTK, TTLL12, TUBA1A, TUBA1B, TUBA1C, TUBA4A, TUBB, TUBB3, TUBB4A, TUBB4B, TUBB6, TUBG1, TUBGCP3, TUBGCP4, TUBGCP5, TUFT1, TWNK, TXN, TXNDC17, TXNIP, TXNL1, TXNRD1, TYMS, U2SURP, UACA, UAP1, UBA1, UBA3, UBA6, UBAC2, UBAP1, UBAP2L, UBASH3B, UBB, UBE2J2, UBE2L3, UBE2N, UBE2O, UBE2T, UBE2Z, UBE3C, UBE4B, UBFD1, UBL7, UBQLN2, UBR1, UBR4, UBTF, UBXN1, UBXN6, UBXN7, UCHL5, UCK2, UCKL1, UFD1, UGT2B28, UGT8, UHMK1, UHRF2, UIMC1, UMPS, UNC13D, UNC45A, UQCRC2, URB1, URB2, USP11, USP13, USP14, USP22, USP24, USP5, USP7, USP9X, UTP4, UTP6, UXT, VAC14, VAMP3, VAMP7, VAMP8, VANGL1, VARS1, VASN, VAT1, VCL, VCP, VCPIP1, VDAC1, VDAC2, VDAC3, VIM, VPS13B, VPS18, VPS25, VPS26A, VPS26C, VPS28, VPS29, VPS33A, VPS35L, VPS45, VPS51, VPS52, VRK2, VTI1A, VTI1B, WAC, WDR1, WDR18, WDR36, WDR41, WDR43, WDR45, WDR6, WDR70, WDR74, WDR75, WDR76, WDR77, WDR81, WDR82, WHR1, WIPI2, WLS, WNT5A, WRAP53, WRNIP1, WTAP, XAB2, XBP1, XPO1, XPO5, XPOT, XRCC5, XRCC6, XXYLT1, YARS1, YBX1, YBX3, YIF1A, YIPF3, YIPF4, YTHDF2, YWHAB, YWHAE, YWHAG, YWHAQ, YWHAZ, ZBTB33, ZBTB38, ZER1, ZFTRAF1, ZFYVE16, ZFYVE28, ZMIZ1, ZMPSTE24, ZMYM3, ZMYM5, ZNF281, ZNF33B, ZNF451, ZNHIT2, ZNHIT6, ZSWIM9, ZUP1, ZWINT
